Paper: PMC11541530
Source: Rummagene, which extracts columns of genes from supplementary tables. Genes are given as human symbols even where the study used another organism, and not in the table's order.

Column: ao4c06551.nxml-Table_7-gene_symbol
Genes (14): BTG2, CAV1, CCND2, CXCR4, EMP1, ENAH, ENTPD1, GPRC5B, MTHFD2, PEA15, PMP22, RAB31, STK17B, TPM4

Column: ao4c06551_si_001.pdf-0-Gene
Genes (7): AGO3, GOLGA4, HSP90B1, INTS6, KDM4B, NCOA3, RORA
